Paper: PMC13557529
Gene lists read by software from the paper's tables and supplementary files (Rummagene). Names were converted to human gene symbols, whatever the organism studied; row order is not kept.

Column: v1.xml-Additional_Table_3-Primer_name
Genes (13): C3 CCL2 CCL5 CCR2 CDH5 CXCL10 CXCL12 CXCL2 GAPDH GBP2 PTX3 SPHK1 TJP1
